Source: Rummagene, which extracts columns of genes from supplementary tables. Genes are given as human symbols even where the study used another organism, and not in the table's order.

Genes (23): ADRA2A, AHRR, ANPEP, ATP9A, EXOC2, F2RL3, GFI1, GNA12, GNG12, HAAO, INAVA, MAN1C1, MAS1L, MOB3A, MYO1G, PGAP3, PITPNC1, RARA, RBM26, SLC1A4, TMEM51, ZC3H3, ZNF844
Column: 10528_2020_Article_9965.nxml--Gene_symbol
Caption: DNA methylation described above. Thirty-eight CpG sites (including 23 unique genes) were identified (Table **5**)  Thirty-eight CpG sites that were differentially methylated due to smoking and blood cadmium concentrationC1orf106AHRRRBM26ATP9AHAAOZNF844F2RL3MOB3AGNG12ANPEPGNA12ADRA2ARARAEXOC2SLC1A4MAN1C1TMEM51GFI1ZC3H3MYO1GPGAP3PITPNC1MAS1L

Genes (57): ACSM3, ADAMTS17, ADAMTS2, ADRA2A, AHRR, ANPEP, ATP9A, BRIP1, CACNB2, CARD11, DCAKD, EXOC2, F2RL3, G3BP1, GALNT9, GFI1, GNA12, GNG7, GSDMD, H3C3, HAAO, HIVEP3, HLA-DRB1, HOPX, IFI44L, INAVA, ITGBL1, JAK1, JAKMIP3, LGALS7, LINGO3, MAN1C1, MAS1L, MOB3A, MYO1G, NKX2-3, PCDHGA1, PGAP3, PGGHG, PITPNC1, PNLIPRP2, PRTFDC1, RARA, RARG, RBM26, REST, SDK1, SH3BP2, SLC1A4, SLC22A16, SLC39A4, TMEM51, U2AF1, ZC3H3, ZFP57, ZNF709, ZNF844
Column: 10528_2020_9965_MOESM1_ESM.docx-0-Gene_symbol
Caption: Supplementary file 1 (DOCX 47 kb)

Paper: PMC7378121
